Paper: PMC11873239
Gene lists read by software from the paper's tables and supplementary files (Rummagene). Names were converted to human gene symbols, whatever the organism studied; row order is not kept.

Column: 41598_2025_91673_MOESM3_ESM.xlsx-all_proteins-Gene
Genes (146): THOC2, DSC3, ABCF1, RBM15, GART, KRT78, CTSD, CASP14, SPRR2E, SRSF3, MED1, MYBBP1A, ANXA2, FASN, LCN1, A2ML1, JUP, SUPT16H, HBB, S100A7, AZGP1, SERPINB8, SFSWAP, U2SURP, APOD, LUC7L, RBM39, KPRP, PHF2, SPRR1B, H1-2, CHD4, PRRC2C, DHX8, DSC1, U2AF2, SAFB, SON, NSUN2, LARS1, EPRS1, PIP, CDC5L, DNMT1, GCN1, AFF4, DDX23, NEMF, CLU, DYNC1H1, H1-4, PKP1, HAL, CAT, MPHOSPH8, TGM1, DSP, S100A9, KRTAP13-2, MKI67, SART1, RFC1, BOD1L1, DMBT1, KRT6B, CSTA, MAP4, DCD, DIDO1, MDC1, BCLAF1, DHX9, IDE, GAPDH, FABP5, SMARCA4, TCOF1, LTF, KPLCE, DDX46, SLTM, LORICRIN, TUBA1B, CDK11B, NCCRP1, SRRM2, MAP1B, IARS1, BRD3, EIF5B, ZNF638, TOP2A, RRP12, TXN, AP3D1, CHD3, ACTB, KRT1, PPIL4, KMT2A, ARG1, NIPBL, ALOX12B, GGCT, DHX16, HSPA8, PRPF40A, GEMIN5, PRKDC, CAND1, LYZ, PSMA6, ZC3H18, MAP7D1, EEF2, S100A8, DSG1, TGM3, ENO1, NPEPPS, KTN1, S100A14, MTHFD1, PRDX2, RPS27A, PC, SAFB2, GSDMA, EEF1A1, H2BC12, CLTC, POF1B, CAD, SCAF8, SNRNP70, HNRNPU, SERPINB3, PKM, PARP1, RRP1B, RBM25, RABL6, ACIN1, SERPINB12, BLMH, PDS5A

Column: 41598_2025_91673_MOESM3_ESM.xlsx-VS_pull-down-Gene
Genes (55): CAND1, ACTB, DCD, KRT78, DSP, SPRR2E, CTSD, LTF, A2ML1, S100A14, ANXA2, SERPINB12, SAFB2, RRP1B, SPRR1B, DSG1, ALOX12B, FABP5, AZGP1, CAT, NCCRP1, KPLCE, KRTAP13-2, KRT1, S100A7, SFSWAP, JUP, SAFB, MED1, GAPDH, MTHFD1, GSDMA, IARS1, ARG1, S100A9, LCN1, MAP7D1, KMT2A, LYZ, PRDX2, HSPA8, BLMH, TCOF1, CASP14, LORICRIN, PKP1, TGM1, POF1B, SRSF3, HAL, CAD, KPRP, TGM3, DNMT1, S100A8

Column: 41598_2025_91673_MOESM3_ESM.xlsx-3_pre-block-Gene
Genes (73): MAP7D1, H1-4, IARS1, DSC3, SPRR2E, SART1, DMBT1, KRT78, POF1B, PRPF40A, U2SURP, LORICRIN, SUPT16H, RBM25, GAPDH, MPHOSPH8, HAL, SAFB, NCCRP1, PPIL4, NPEPPS, BOD1L1, GCN1, KPLCE, PKP1, S100A7, TGM1, SRSF3, DSP, ARG1, CSTA, PARP1, TCOF1, S100A9, RBM39, AZGP1, SAFB2, ANXA2, SMARCA4, MKI67, CDK11B, DNMT1, MDC1, ENO1, DIDO1, JUP, KTN1, RRP12, CHD4, KPRP, SPRR1B, RFC1, H1-2, MTHFD1, U2AF2, TOP2A, RRP1B, SNRNP70, S100A8, SERPINB12, DCD, TGM3, BLMH, CAND1, PRRC2C, HNRNPU, EIF5B, CAT, A2ML1, GGCT, KRT1, DHX9, FABP5

Column: 41598_2025_91673_MOESM3_ESM.xlsx-nsP2_spike-Gene
Genes (43): TUBA1B, DSP, DYNC1H1, GCN1, DDX23, HNRNPU, RBM25, NPEPPS, CHD4, PRPF40A, CAD, MAP7D1, BRD3, DHX9, PC, RRP1B, H2BC12, PKP1, APOD, MTHFD1, KRT1, CAND1, TCOF1, LTF, KRT78, BLMH, DNMT1, LYZ, EPRS1, CHD3, SERPINB3, PARP1, EIF5B, CLTC, PDS5A, LARS1, DHX16, MDC1, GART, SNRNP70, EEF2, S100A14, PRKDC
